Gene lists read by software from the paper's tables and supplementary files (Rummagene). Names were converted to human gene symbols, whatever the organism studied; row order is not kept.

Genes (44): ABCC10, ACADVL, ACOX2, ALDH3B1, ARL6IP5, ATP5IF1, BLZF1, CMKLR2, COPA, CTSK, CUBN, DDOST, EIF2AK4, FAM3C, GALM, GALNT6, GOLM2, HDAC8, HMGCL, HSCB, KDM5B, KLHL5, LTAP1, MOSPD1, MR1, NAAA, NMNAT1, PLIN3, PPM1K, PSEN1, PTPRF, RANBP6, RNF11, SH3RF3, SPTBN1, STYXL1, SYDE2, TBC1D2, TMCO4, TRDMT1, UBXN7, VAT1, WASHC3, YIPF3
Column: mmc6.pdf-36-GMFB; mmc6.pdf-36-ENSG00000197045

Genes (45): AEBP2, ARHGEF28, ASF1A, BRWD1, CDK19, COA5, COQ10B, CTNND1, CUL4B, DCAF10, DCAF17, DCUN1D1, EP300, FIG4, FXR1, FZD6, GINM1, GNG12, LIFR, MIA3, MTCH2, MYCBP2, NBEAL1, PEX13, PPP2R5C, PTAR1, RAB11A, RAB3GAP1, RAB5C, SAP30L, SAR1A, SEPSECS, SOS1, SPAST, SPPL3, SPRY1, TM9SF3, TMEM106B, TMEM50B, TSPAN12, TSPAN6, USP34, USP8, WNT5A, ZDBF2
Column: mmc6.pdf-38-TIPARP; mmc6.pdf-38-ENSG00000163659

Genes (45): ADAMTS5, AGTPBP1, ARHGAP29, ARIH1, ARNT, ATXN3, BICRAL, BTBD7, C9orf72, CBFA2T2, CCDC91, CDC42BPA, CSRNP3, CYB5R4, DENND1B, EIF4A2, GPATCH2L, HDAC9, KMT2C, KMT5B, MAP3K9, NHLRC2, NSD3, PAN3, PTPN4, RC3H2, REV3L, RFX3, RNF144B, RRAS2, SAMTOR, SCN2A, SESN3, SNX13, STX16, TK2, TLE1, TTC14, VPS41, WDR5B, ZFHX4, ZMAT3, ZNF148, ZNF154, ZNF516
Column: mmc6.pdf-39-PEX2; mmc6.pdf-39-ENSG00000164751

Genes (44): AASDH, ARID5B, ATG14, ATP10D, BNIP2, CABLES1, CCNG1, CCNT2, CGGBP1, CILK1, DEDD, EPB41, EPC1, ETFBKMT, FOXN3, FOXP2, GLCCI1, GPAM, KCND2, KDM3B, KLHL24, KRIT1, PAIP1, PGAP4, PLA2G12A, PRMT9, PUM2, RCHY1, RICTOR, SHPRH, SHTN1, SIX3, SPACA9, SRGAP3, TCF7L2, TLN2, TMEM170B, TRAPPC11, UQCRB, WDFY3, ZNF225, ZNF268, ZNF615, ZNF652
Column: mmc6.pdf-40-ZNF12; mmc6.pdf-40-ENSG00000164631

Genes (45): ARHGEF10, BRD10, BRWD3, CEPT1, DCAF8, ETNK1, EXD2, FBXO3, FITM2, GAB1, GOLGB1, GRIP1, HIBADH, HMG20A, ILDR2, KDSR, KPNA5, MAMDC2, NIPSNAP2, NKTR, NTNG1, OXR1, PCNP, PFKFB2, PPP1R21, PRTG, RAB28, RABGAP1L, RB1CC1, RBMS1, RCOR3, RNF111, RRAGB, SH3YL1, SLC35D2, SPRTN, STK16, TET2, TMEM178A, TUT4, VPS50, WDR7, ZFYVE1, ZMYM2, ZNF770
Column: mmc6.pdf-41-ZFYVE9; mmc6.pdf-41-ENSG00000157077

Genes (43): ANKRD28, APOBEC3C, ASF1A, ATOSA, BNIP2, CDK19, COA5, DCAF17, DNM1, EP300, FAT4, FXR1, KANSL1, KBTBD3, LRCH2, MACF1, MIA3, MLLT10, MTMR10, NDUFA5, NR1D2, PGPEP1, POLK, PPP1R9A, PTAR1, RNF214, SYT14, THSD7A, TLN2, TMEM106B, TMEM135, TMEM50B, TRIM23, TSPAN12, TSPAN6, UBA3, UBE2W, USP8, VGLL4, VPS13D, ZNF148, ZNF652, ZZZ3
Column: mmc6.pdf-42-BMF

Genes (44): ANKRD28, APOBEC3C, ASF1A, ATOSA, BNIP2, CDK19, CIRSR, COA5, DCAF17, DNM1, EP300, FAT4, FXR1, KANSL1, KBTBD3, LRCH2, MACF1, MIA3, MLLT10, MTMR10, NDUFA5, NR1D2, PGPEP1, POLK, PPP1R9A, PTAR1, RNF214, SYT14, THSD7A, TLN2, TMEM106B, TMEM135, TMEM50B, TRIM23, TSPAN12, TSPAN6, UBA3, UBE2W, USP8, VGLL4, VPS13D, ZNF148, ZNF652, ZZZ3
Column: mmc6.pdf-42-ENSG00000104081

Genes (45): ABHD13, ARIH1, ATXN3, BICRAL, BTBD7, C9orf72, CCDC91, CDC42BPA, CMTR2, CSRNP3, CUL4B, CYB5R4, DCAF10, DCUN1D1, DENND1B, DNAI3, EIF4A2, EPB41, FIG4, GPATCH2L, HDAC9, HYCC2, IMPACT, KMT5B, KRAS, NHLRC2, PAN3, PEX2, PTPN4, RC3H2, REV3L, RNF144B, SAMD12, SESN3, SLC30A6, SNX13, SOS1, SPPL3, STX16, VPS41, WDR5B, ZFHX4, ZMAT3, ZNF154, ZNF516
Column: mmc6.pdf-43-SEPSECS; mmc6.pdf-43-ENSG00000109618

Genes (45): AASDH, ADAMTS5, ANKRD50, ARID5B, ARNT, ATG14, ATP10D, BMPR2, CACUL1, CC2D2A, CCNG1, CCNT2, CILK1, CYP2U1, DEDD, ETFBKMT, FBXO9, FOXP2, GLCCI1, HMGA2, KDSR, KLHL24, KPNA5, KRIT1, PGAP4, PLA2G12A, PRMT9, RAB31, RB1CC1, RCHY1, RICTOR, SAMTOR, SIX3, SLC35A3, SPACA9, SPRTN, TK2, TNRC6A, TRAPPC11, UQCRB, WDFY3, WDR26, ZFYVE9, ZNF12, ZNF225
Column: mmc6.pdf-44-KMT2C; mmc6.pdf-44-ENSG00000055609

Genes (45): ATOSA, BLTP1, BRD10, BTBD1, CEPT1, CHP1, CLIP4, DMXL1, DSTYK, ETNK1, EXD2, FHIP2A, GAB1, GOLGB1, KIDINS220, KLHDC10, LETMD1, MAMDC2, MAPK6, MIER1, NFU1, NTNG1, OSBPL2, OXR1, PCNP, PIGK, PLAG1, RAB28, RABGAP1L, RBMS1, RCOR3, RNF146, SCAMP1, SH3YL1, STK16, STXBP3, TET2, TLK1, TRAPPC8, USP9X, WDR7, ZFYVE1, ZMYM2, ZMYND11, ZNF770
Column: mmc6.pdf-45-AGPS; mmc6.pdf-45-ENSG00000018510

Genes (44): ABI1, AFF4, AP3S2, APC, CCN2, CCND1, CREBL2, CRIM1, CSRNP3, CUL4A, DCTN2, DCTN5, EIF4EBP2, ETFA, FAM3C, GDAP2, LRCH2, NCOA3, ORAI3, PAFAH1B1, PGPEP1, PTEN, RAB23, RAB5A, RICTOR, RNF14, SAR1A, SLC35A1, SP100, STAU2, STX12, TAOK1, TGFBR2, THBS1, THRA, TMEM135, TMUB2, TSC22D3, UBC, UTP14C, VCF1, VPS37A, ZNF585B, ZZZ3
Column: mmc6.pdf-46-THSD7A

Genes (45): ABI1, AFF4, AP3S2, APC, CCN2, CCND1, CIRSR, CREBL2, CRIM1, CSRNP3, CUL4A, DCTN2, DCTN5, EIF4EBP2, ETFA, FAM3C, GDAP2, LRCH2, NCOA3, ORAI3, PAFAH1B1, PGPEP1, PTEN, RAB23, RAB5A, RICTOR, RNF14, SAR1A, SLC35A1, SP100, STAU2, STX12, TAOK1, TGFBR2, THBS1, THRA, TMEM135, TMUB2, TSC22D3, UBC, UTP14C, VCF1, VPS37A, ZNF585B, ZZZ3
Column: mmc6.pdf-46-ENSG00000005108

Genes (45): ADD3, ANKRD50, BBX, CDC42, CLN8, COG1, COMMD2, DAD1, DCTN2, FAM8A1, FBXL5, FGF1, FNDC3B, FRS2, HCFC2, HEXIM1, KCTD16, KDM5B, KLHL20, KPNA6, LMBR1L, MBNL1, MEF2D, MIGA1, OGA, PAPPA, PDE5A, PIAS3, RABAC1, RABGAP1, RC3H1, RC3H2, RNF146, SLC35F5, TMEM230, TMEM248, TRAPPC8, TTPAL, TXNDC15, TXNIP, UHMK1, VPS54, YPEL5, ZBTB4, ZNF480
Column: mmc6.pdf-47-TRAPPC1; mmc6.pdf-47-ENSG00000170043

Genes (44): AP3S1, ARNT, CACUL1, COPA, EBF1, EPHA5, FAM177A1, FRY, GOLM2, HAPSTR1, HDAC9, IDH1, INPP5F, ITCH, JRKL, KLHL28, KMT5B, MAGI1, MCU, MEF2C, MFAP3L, MORF4L1, NDFIP1, NRBP1, PDGFRA, PLEKHM1, PPP2R5E, PPP3CA, PRSS23, PSME4, RAB22A, RB1CC1, REEP3, RGS7BP, RIT1, RND3, SCN8A, SECISBP2L, SEMA6D, SHC1, UBE2V1, USP15, VPS13B, WDR7
Column: mmc6.pdf-49-TMEM242; mmc6.pdf-49-ENSG00000215712

Genes (43): AAK1, AP1G1, ARHGAP12, ATG9A, ATL3, ATP6V0E1, B3GALT2, BCAT1, BNIP3L, CAMK2G, CFL2, CHIC1, CLIP4, COL6A2, COX7A2L, CPD, CSDE1, DAB2, DTNA, GBF1, GNB1, GNS, HACE1, HERPUD2, IGF2BP1, LAMP2, MAGI2, NFAT5, PALLD, PIP4P2, PPP2R5C, PTPN21, SH3D19, SHOC2, SLC31A2, SNAI2, TANC2, TIMP2, TRAM1, UBR3, UBR5, USP32, ZFHX3
Column: mmc6.pdf-50-PLAG1

Genes (45): AAK1, AP1G1, ARHGAP12, ATG9A, ATL3, ATP6V0E1, B3GALT2, BCAT1, BNIP3L, CAMK2G, CFL2, CHIC1, CLIP4, COL6A2, COX7A2L, CPD, CSDE1, DAB2, DTNA, GBF1, GNB1, GNS, HACE1, HERPUD2, IGF2BP1, LAMP2, MAGI2, NFAT5, PALLD, PEAK1, PIP4P2, PLPPR4, PPP2R5C, PTPN21, SH3D19, SHOC2, SLC31A2, SNAI2, TANC2, TIMP2, TRAM1, UBR3, UBR5, USP32, ZFHX3
Column: mmc6.pdf-50-ENSG00000181690

Genes (44): AP3D1, AP3S1, ARFGEF2, ARL1, ATP2B4, ATP6V1E1, BNIP2, CD164, CDH13, CDK2AP1, CDKN1A, CYB561, DYNC1LI2, EHBP1, FBXO34, FMN2, GNAS, HPS5, INPP5A, IQSEC1, ITSN1, KIF5B, KRAS, LASP1, LMAN1, MAPRE3, MYO1C, NDUFC2, NDUFV3, PCDH18, PHKB, PIP4K2C, PKM, PTGFRN, RAB5B, RAB6A, SASH1, SGTB, SLC12A6, SORT1, STAM2, STK38, TRIP12, UBB
Column: mmc6.pdf-51-PDLIM5; mmc6.pdf-51-ENSG00000163110

Genes (45): ANKRD1, ANO10, ATOSB, BBS9, BTD, CITED2, CNST, COG3, CRELD1, CSNK1D, DCBLD1, ELOVL1, FSTL1, GALNT6, GLB1L, GRINA, HADHA, IHO1, KIF3B, LDB2, MPC1, MPP4, MR1, MSRB3, NFASC, NTN4, OS9, PDCD10, RAB6A, RANBP6, RBFOX2, RHOB, RIN1, SERPINE1, SETDB2, SHC3, SIL1, TBC1D22A, TIMP2, TMEM167A, TVP23B, USP9X, YWHAZ, ZDHHC16, ZMPSTE24
Column: mmc6.pdf-53-PAPPA; mmc6.pdf-53-ENSG00000182752

Genes (44): ACOX2, AGO4, ATXN7L3, BACE1, BCL2L13, BRD10, C6orf120, CALM3, CLCN3, CNOT4, DAAM1, DCTN5, FAM76A, GALT, GOLPH3L, GPR107, HDAC8, HIF1AN, JMJD1C, KPNA6, MFSD8, MKLN1, NSD1, NUFIP2, PLAG1, PPP1R11, PPP2R5B, RALGPS2, RGP1, SLC25A27, STRN3, SWT1, TANC2, TBCK, TBL1XR1, TGFBR2, TMEM184B, TMUB2, TNRC6B, TXNIP, VAMP2, ZBTB4, ZMYM4, ZNF304
Column: mmc6.pdf-54-IGF2BP1; mmc6.pdf-54-ENSG00000159217

Genes (45): ALS2CL, ANK3, ARL8B, ATG2B, BBS12, CDS2, COPS7B, DNAJC16, DRC4, DSTYK, FYCO1, HNRNPH2, HYCC2, IL17RC, ITSN1, KLHDC8B, LYST, MORN4, NAA30, NDST1, NT5C2, PAN3, PCDHGA10, PCDHGA6, PCDHGA7, PCDHGA9, PCDHGB6, PEX2, PGRMC2, PHKB, PLEKHM1, RNF169, SDHC, SLC37A3, SNX13, SPEG, TANC2, THRA, TMOD2, TNKS, USP34, ZER1, ZNF449, ZNF532, ZNF844
Column: mmc6.pdf-56-ZMYND11; mmc6.pdf-56-ENSG00000015171

Genes (45): ABL2, ANXA11, AP1G1, AP2B1, AP3S2, AREL1, ATOX1, BTRC, CDK19, CHD9, CHIC1, CLIP4, CNOT4, CPEB4, CTDSP2, DNAAF9, DNAJC13, DNAJC24, FCHO2, GNAQ, HMG20A, HMGA2, KLHL27, MAGI2, MBP, MYLK, NBR1, NTNG1, OSBP, PIKFYVE, PPP3CB, RC3H1, RNF111, SECISBP2L, SLMAP, SYNGR1, TM9SF2, TOM1, UBE2W, UBE4B, USP47, VCPIP1, ZFAND3, ZMPSTE24, ZZZ3
Column: mmc6.pdf-58-KIAA1468; mmc6.pdf-58-ENSG00000134444

Genes (45): ABCA1, ACOX1, AKAP10, ATP8B1, AXL, BSDC1, CLN8, COX20, CPEB2, CPEB4, DOCK5, DST, DSTYK, DYRK2, EPG5, ERGIC2, EVI5, FHIP2A, FHL2, FST, GOLGA4, GPBP1L1, GRAMD1B, KIFBP, KLHDC10, LATS2, LCOR, MAN2A1, MED29, MTDH, MTPN, MYO5A, PLEKHB2, RAB23, RBFOX2, SATB1, SH3D19, TMEM242, TMOD2, UBE2W, VPS4B, YIPF4, ZFC3H1, ZNF134, ZNF772
Column: mmc6.pdf-59-PPIC; mmc6.pdf-59-ENSG00000168938

Genes (45): AIDA, ANKIB1, APH1B, APPL2, ARHGAP24, ATP2B4, ATRN, CCDC186, CCDC50, CD109, CHCHD10, DCAF6, DCTN3, FBXO33, FRS2, HAPSTR1, HERC4, HHIP, JRKL, KAT2B, LYST, MAP4K5, MEF2D, NFAT5, PAFAH1B1, PDCD6IP, PRDX5, PTPRK, RAB21, RALA, RBM24, RECK, SASH1, SCUBE3, SKIC3, SLC30A4, SLC38A2, STARD13, SUSD1, TNPO1, TRAK2, TXNL1, USP34, VDAC2, WWP2
Column: mmc6.pdf-60-RNF11; mmc6.pdf-60-ENSG00000123091

Genes (45): ARIH1, COL4A6, DBT, DPH3, DPY30, EDEM3, FAM13B, FBN1, GSK3B, HDAC9, ITGB1, ITSN1, KCTD9, KIF3B, LRRFIP2, MCU, MFSD1, MID2, MKRN2, MYLK, NAV1, OAZ2, PDHB, PPM1H, PPP3CB, PRKAA1, PURA, RAB6A, RAC1, SACM1L, SLC37A3, STAM, SUCO, TAOK1, TBC1D8B, TM9SF3, TMEM131, TTC17, UBE2R2, UQCRB, WDR26, WIPI1, WNT5A, XRN1, ZNF449
Column: mmc6.pdf-61-TMEM184B; mmc6.pdf-61-ENSG00000198792

Genes (44): ABI1, ARPC2, ASPH, BLCAP, CCND1, CD276, CHP1, CITED2, CNST, CPEB4, DAB2, ECI2, FHIP2A, GK5, KCTD21, KDM5A, KIF3B, KLC1, MAP3K20, MTFR1L, NAV3, NCOA3, NDUFV3, NT5C2, NUFIP2, PDSS2, PLEKHB2, PPP6R2, PSKH1, RAB3B, RARS2, RASAL2, RGS4, RPS6KB2, RRBP1, SAMD12, SEL1L, SETD7, SORT1, TANC2, TBCEL, THRA, UBE2E1, ZDHHC16
Column: mmc6.pdf-62-FGD4; mmc6.pdf-62-ENSG00000139132

Genes (43): AKAP10, ALS2CL, BRK1, BTRC, COPZ1, DST, EIF2AK4, EIF4E2, EXOC7, FAM114A1, FBN1, FBXO33, FLII, GALNS, GOLGB1, HIF1AN, HSPB7, KANK2, MOB1B, MTMR2, NUDT4, PCSK7, PSMF1, PTPRK, RAB3B, RGP1, RIC1, RIMS1, RIN1, SAMD12, SCAMP2, SGIP1, SH3BP5L, SH3TC2, SLC37A3, SLC46A1, SPTBN1, TIMM22, VEZT, ZBTB7A, ZDHHC3, ZDHHC9, ZHX3
Column: mmc6.pdf-63-ZDHHC7

Genes (44): AKAP10, ALS2CL, BRK1, BTRC, COPZ1, DST, EIF2AK4, EIF4E2, EXOC7, FAM114A1, FBN1, FBXO33, FLII, GALNS, GOLGB1, HIF1AN, HSPB7, KANK2, MOB1B, MTMR2, NUDT4, PCSK7, PEAK1, PSMF1, PTPRK, RAB3B, RGP1, RIC1, RIMS1, RIN1, SAMD12, SCAMP2, SGIP1, SH3BP5L, SH3TC2, SLC37A3, SLC46A1, SPTBN1, TIMM22, VEZT, ZBTB7A, ZDHHC3, ZDHHC9, ZHX3
Column: mmc6.pdf-63-ENSG00000153786

Genes (45): AFF4, ANPEP, ARNT, ASB6, BCAP29, C5orf24, CACUL1, CAMK2G, CAPZA2, CD81, CELF2, CKAP4, DDR2, DHDDS, DYNLL1, DYRK2, FMN2, GALNT1, GTF2B, INPP5A, JKAMP, LSM1, MAP4, MBNL1, MEF2D, MINK1, NEDD4, PAFAH1B1, PALM2AKAP2, PDSS2, PFKM, PLA2G15, PLOD3, POLR3F, PPIB, RTN2, STARD13, TBX18, TM9SF4, TMEM47, TNPO1, TPST2, TRPC1, UBE2K, ZBTB4
Column: mmc6.pdf-64-CORO1C

Genes (44): AFF4, ANPEP, ARNT, ASB6, BCAP29, C5orf24, CACUL1, CAMK2G, CAPZA2, CD81, CELF2, CKAP4, DDR2, DHDDS, DYNLL1, DYRK2, FMN2, GALNT1, GTF2B, INPP5A, JKAMP, LSM1, MAP4, MBNL1, MEF2D, MINK1, NEDD4, PAFAH1B1, PDSS2, PFKM, PLA2G15, PLOD3, POLR3F, PPIB, RTN2, STARD13, TBX18, TM9SF4, TMEM47, TNPO1, TPST2, TRPC1, UBE2K, ZBTB4
Column: mmc6.pdf-64-ENSG00000110880

Genes (44): ABLIM3, ARFIP2, ASAP1, ATP6AP1, CNOT4, COL5A2, DDX6, DVL3, EBF2, ELOVL1, EML1, FLII, FRS2, HS2ST1, INO80D, IQSEC1, ITSN1, KCTD16, KPNA6, LIN7A, LMLN, LUZP2, MYO1B, P3H1, PALLD, PCGF5, PRKAB2, PRKAR2A, PTEN, RBFOX2, RICTOR, SERINC1, SERPINE1, SETD7, SLC30A4, SRP14, STARD13, TIPARP, TMED10, TRIM4, TSC22D3, XRN1, ZDHHC17, ZFHX3
Column: mmc6.pdf-65-PAK2; mmc6.pdf-65-ENSG00000180370

Genes (45): ABLIM3, ADAMTS6, AZI2, BNIP3L, CAMK2G, CD99, CDC42EP3, CTSA, CTTNBP2NL, CUEDC1, DCTN3, DGUOK, DRAM2, EIF2AK4, FKTN, GABPB2, GALM, GALNT5, GBF1, GLTP, HPS5, IDS, IGF2BP1, KIDINS220, LYST, MAGI1, MAPK3, NAV1, NT5C2, PAPPA, PDE6D, PEX19, PGM3, PRSS23, RETSAT, SCN5A, SEMA6D, SLC39A13, TMEM50A, TRPM4, UTRN, YWHAZ, ZFPL1, ZHX3, ZNF175
Column: mmc6.pdf-66-RALGPS2; mmc6.pdf-66-ENSG00000116191

Genes (44): APC, ARHGEF12, ARHGEF5, ATP7A, ATPAF1, BACE1, CAMK2G, CTDSP2, EXD2, FBXL2, FNIP1, FYCO1, GLG1, HBP1, HMGCL, IFT172, ISCU, LANCL1, MTHFR, PIK3C2A, PIKFYVE, PPP1R21, RC3H2, RNF185, RSPRY1, RUFY3, SIRT2, SLC24A1, SLC38A6, SNPH, SP100, SPRY3, STARD13, TANC2, TLK1, TMEM42, TTC17, USP30, VAT1, VEZF1, WASHC3, ZFYVE26, ZNF426, ZNF557
Column: mmc6.pdf-67-Unnamed_0

Genes (45): APC, ARHGEF12, ARHGEF5, ATP7A, ATPAF1, BACE1, CAMK2G, CIRSR, CTDSP2, EXD2, FBXL2, FNIP1, FYCO1, GLG1, HBP1, HMGCL, IFT172, ISCU, LANCL1, MTHFR, PIK3C2A, PIKFYVE, PPP1R21, RC3H2, RNF185, RSPRY1, RUFY3, SIRT2, SLC24A1, SLC38A6, SNPH, SP100, SPRY3, STARD13, TANC2, TLK1, TMEM42, TTC17, USP30, VAT1, VEZF1, WASHC3, ZFYVE26, ZNF426, ZNF557
Column: mmc6.pdf-67-ENSG00000272031

Genes (45): ACADM, AIF1L, ARAP2, BICC1, CEP63, FAXDC2, FBXO44, HS1BP3, KCNB1, KDM3B, LZTS1, MAP2K6, MAP3K1, MARF1, MIMS2, NR6A1, OSBPL10, PAIP1, PIK3IP1, PKN2, PPWD1, PREX2, PTAR1, RCHY1, RFX3, RIC3, RIMS3, RMND5A, RREB1, SECISBP2, SEMA6B, SESTD1, SNX13, SOX4, STX17, SUFU, SUPT7L, SYPL1, TXLNG, USP25, VANGL2, YTHDC2, ZBTB44, ZNF507, ZNF879
Column: mmc6.pdf-68-RHOBTB1; mmc6.pdf-68-ENSG00000072422

Genes (45): ABCC5, ANK1, BABAM2, BEAN1, CA5B, CDS1, CNOT6L, DMXL1, DNPEP, EFNA5, ENTPD3, ERC2, FBXL17, FMNL2, FNBP1L, FTO, FUT8, GALNT17, HEATR6, HPS4, ITM2B, KMT2C, LRRN2, LTBP3, MAPK10, MVB12B, MYEF2, NAA30, NCAPD2, NCOA1, PAN3, PIKFYVE, PLEKHA6, RBM43, RBMS1, RUNX2, SHF, SLC25A29, TMEM260, TMEM64, VAX1, VPS25, ZBTB20, ZNF518A, ZNF704
Column: mmc6.pdf-69-AGPS; mmc6.pdf-69-ENSG00000018510

Genes (45): ANKS6, BBS2, BMP2K, BMPR2, BNC2, BRWD1, C5orf63, CBFA2T2, CREB1, CREBRF, DNAAF9, DNMT3B, EPB41L5, IL1R1, ILDR2, ITGB8, LIFR, MAL2, MEGF9, MTMR10, NEK1, NPTXR, NTRK2, OSBPL3, PCLO, PIK3R1, PKIB, PRDM5, RASSF4, RCBTB2, SETBP1, SLC48A1, SLC68A1, SMAD7, SOCS7, TK2, TMEM229B, TNRC6B, TRABD2B, TRPM7, USP8, VSTM2L, WEE1, ZHX2, ZNF189
Column: mmc6.pdf-70-PELI2; mmc6.pdf-70-ENSG00000139946

Genes (45): AKAP9, ANKIB1, ATP7A, ATXN2, BBX, BSDC1, CALHM5, CALU, CCNDBP1, CDC42, CDC42EP3, CLCN3, CNOT4, CPED1, CRIM1, ETFA, FAT4, ITCH, KAT2B, KAT6B, KRAS, LRCH2, LUZP2, MBNL1, MTFR1, MTPN, NFU1, NMNAT1, NRBF2, NXPE3, PPP2R5E, PTPRK, PTPRM, RABGEF1, SKAP2, SLC30A6, SLMAP, SMARCA1, SPTBN1, TAOK1, TET2, UBE2Q1, UBE2W, WDR26, ZDHHC2
Column: mmc6.pdf-73-TRIM23; mmc6.pdf-73-ENSG00000113595

Genes (45): ANKRD50, AP2B1, ARHGEF7, CAB39, CCN2, COG3, COL3A1, COPB1, CTNND1, DCTN3, DDX6, DUSP19, DYRK2, EXOC8, FLII, FPGT, GJA1, HAPSTR1, ITSN1, MAGI1, MEF2A, MOSPD1, MPC1, NBR1, NCOA3, NFAT5, OSTF1, PCSK7, PRKAR1A, PTP4A2, PTPRB, PURA, RAP2B, SEC14L1, SECISBP2L, SERINC1, SERINC3, SLC1A1, SMURF2, SOCS5, SP100, TM9SF3, TNRC6A, TSPAN14, UBR2
Column: mmc6.pdf-74-CPEB4; mmc6.pdf-74-ENSG00000113742

Genes (45): AAK1, APBB2, ATP10D, ATXN7L1, C10orf88, CAP2, CAV2, CEMIP, CPD, CTTNBP2NL, DCAF10, DCAF5, DYNLRB1, FBXW2, FGD4, FHIP2A, GPR155, GYG1, HEBP2, HELZ, HMGA2, KCTD7, KIFAP3, KLHDC10, KMT5B, LRP10, NSF, PCNX4, PGRMC2, PHACTR2, PLAG1, PREPL, RAB6A, RASAL2, RICTOR, SCP2, SCRN1, SEC23IP, SLC46A3, TBCEL, TMF1, TTC17, UTRN, VPS13B, ZFC3H1
Column: mmc6.pdf-75-ADD3; mmc6.pdf-75-ENSG00000148700

Genes (45): ACP2, ACTR2, ANKEF1, ARID5B, ARIH1, ATP6AP2, CDC73, CHMP2B, CNST, CPEB2, CUL2, DBT, ENDOV, EPG5, ESYT2, FAM171B, FBXL5, GTF2H5, KCNE4, MYO5A, NAPA, NBAS, NT5C2, OGA, PAG1, PLA2G12A, PLD1, PLEKHM3, PLS3, POLD4, PRR16, RBMS2, SAR1B, SCARB2, SLC39A11, SLK, SNTB1, SPRING1, STMP1, TBC1D23, UBE2R2, WDR11, YIPF5, ZDHHC3, ZNF471
Column: mmc6.pdf-76-TMEM242; mmc6.pdf-76-ENSG00000215712

Genes (43): ANKRD6, AOX1, APH1B, ARHGAP18, COL15A1, COX19, CRPPA, CSRNP3, DNAJC16, DRAM2, EHBP1, FAM229B, GFPT1, GK5, GNAI3, GOLPH3L, KIDINS220, KLHDC8B, KLHL20, LAMC1, LMAN1, MAN1A2, MED29, MIER1, MR1, MTMR6, PAFAH1B1, PDLIM2, PEX13, PRSS23, PSEN2, RAB22A, RAC1, RBM20, RECK, SCAMP1, SERF2, SLC25A20, SNAP23, STAM2, STARD13, TSNAX, WDR20
Column: mmc6.pdf-78-PDGFA

Genes (44): ANKRD6, AOX1, APH1B, ARHGAP18, COL15A1, COX19, CRPPA, CSRNP3, DNAJC16, DRAM2, EHBP1, FAM229B, GFPT1, GK5, GNAI3, GOLPH3L, KIDINS220, KLHDC8B, KLHL20, LAMC1, LMAN1, MAN1A2, MED29, MIER1, MR1, MTMR6, PAFAH1B1, PDLIM2, PEX13, PLPPR4, PRSS23, PSEN2, RAB22A, RAC1, RBM20, RECK, SCAMP1, SERF2, SLC25A20, SNAP23, STAM2, STARD13, TSNAX, WDR20
Column: mmc6.pdf-78-ENSG00000197461

Genes (45): ADPRM, ANKRD13C, ASB7, BCKDHB, CHD9, CLPX, COG4, COX15, DTNA, DYNC1LI2, EIF4E3, GHR, GOLM2, GTF2H1, HHIP, IQCE, LMBRD1, MFAP3L, MTCH2, MXI1, NCKAP1, NEK11, NNT, NSUN7, NUDT4, PGPEP1, PPARG, PPP1R21, RAB6B, RUFY1, SAMD12, SERPINI1, SNX29, SYT14, TBL1XR1, TMEM170B, TNRC6B, TRMT5, UBAP1, UBLCP1, USP53, VIPAS39, ZFHX4, ZHX3, ZMYND11
Column: mmc6.pdf-79-CCDC36; mmc6.pdf-79-ENSG00000173421

Genes (45): ABL2, AK9, ARMCX1, BCL9L, C6orf89, CACUL1, CD36, CLIP4, DBT, DHX40, DNAI4, DNASE2, GINM1, GLCCI1, GPALPP1, HBP1, HIF1AN, IGF2BP3, IKZF2, INTU, KALRN, KLHL13, LAMC1, MAP1LC3B, MYADM, MYO6, NEK1, OSTF1, PHF20, PRR13, RCOR3, RYK, SENP7, SGTB, SIDT2, SUSD1, SYPL1, TMEM135, TMEM192, TMEM260, TSPAN14, UBE4B, VPS8, XPA, YIPF4
Column: mmc6.pdf-80-ZNF441; mmc6.pdf-80-ENSG00000197044

Genes (45): ABCA1, ABLIM3, AHNAK, ANKIB1, APBB2, ARFGEF1, ATG12, B3GNT2, CPD, CRIM1, CRK, CSDE1, CTTNBP2NL, DSTN, DYM, EPS8, ESYT2, FGF1, FLII, FN1, GK5, GPATCH2L, JRKL, LONP2, LRP6, MBNL1, NDRG3, NUDT16, PCDH10, PGRMC2, PIP4K2C, PLS3, PRKAR1A, RHBDF1, RHOC, RICTOR, SBDS, SLC2A10, STK17A, TBC1D8B, TXNIP, UACA, USP35, USP9X, ZFC3H1
Column: mmc6.pdf-81-CCDC90B; mmc6.pdf-81-ENSG00000137500

Genes (44): ADAM9, ATG9A, ATP5F1E, AVEN, BCL2L2, BTRC, DST, EHD3, EIF4EBP2, EPG5, EXT1, FBXO32, FMN1, GMPR2, HEATR5B, HELZ, ITPRID2, JAM3, KDM4C, LRP10, MDM2, MGAT1, NF1, NID2, NMNAT1, PAPPA, PRCP, PTX3, RAB3B, RENBP, SAR1B, SH3TC2, SIKE1, SLC1A1, SLC39A13, SRP54, TMEM230, TOMM40L, TTN, UBE3B, USP53, VPS33A, YWHAZ, ZHX3
Column: mmc6.pdf-82-BTBD10

Genes (45): ADAM9, ATG9A, ATP5F1E, AVEN, BCL2L2, BTRC, CEBPZOS, DST, EHD3, EIF4EBP2, EPG5, EXT1, FBXO32, FMN1, GMPR2, HEATR5B, HELZ, ITPRID2, JAM3, KDM4C, LRP10, MDM2, MGAT1, NF1, NID2, NMNAT1, PAPPA, PRCP, PTX3, RAB3B, RENBP, SAR1B, SH3TC2, SIKE1, SLC1A1, SLC39A13, SRP54, TMEM230, TOMM40L, TTN, UBE3B, USP53, VPS33A, YWHAZ, ZHX3
Column: mmc6.pdf-82-ENSG00000148925

Genes (44): AKAP10, AKAP6, ANO4, ANXA11, ATP6V0D1, BBX, BTBD1, C1orf52, C8orf34, CFL2, CHMP2B, CLIP1, CSRNP3, DCTN5, DMPK, DPP8, DTNA, F8, H2AJ, KCTD16, KIFAP3, LAMC1, MGST2, NDUFA1, NLK, NUFIP2, PDGFRB, PLXDC1, PURA, SCAF11, SLC30A5, SLC4A1AP, SRGN, ST7, STK38, STXBP3, TP53INP2, TRIP4, TXNDC15, UBE2E1, VPS13B, ZBTB4, ZFYVE1, ZNF449
Column: mmc6.pdf-83-STAT6; mmc6.pdf-83-ENSG00000166888

Genes (45): AHR, ALS2CL, AP3B1, AP3S2, ARHGAP27, BLCAP, CCDC9B, CCN2, CHP1, CLDN12, CRELD1, CTTN, DNAJB2, GMPR2, GPR155, JMJD1C, LEPROT, MXI1, MYLK, NAV3, NDUFB2, NLRP1, OGT, OSBP, PCSK7, PDSS2, PIGF, PLEKHM2, PRKAB2, RAB3B, RC3H1, RICTOR, RRAS, SATB1, SIAE, SLC12A6, SPRING1, STAT6, SYT16, TAOK1, TMEM184B, TNFRSF10D, UBE2Q1, YIPF4, ZHX3
Column: mmc6.pdf-84-STXBP3; mmc6.pdf-84-ENSG00000116266

Genes (30): ANO10, BCL2L1, CAB39, CALCOCO1, CPD, DCTN1, DCTN5, ETNK1, FBXO32, GNPTAB, HDAC1, HIF1AN, LCOR, MAP3K7CL, NMNAT1, NOTCH1, PLEKHM3, PRR13, RAB6B, SMURF2, TMUB2, TTC5, USP9X, VPS53, WBP2, XRN1, ZER1, ZKSCAN1, ZNF528, ZNF677
Column: mmc6.pdf-85-SPRY3; mmc6.pdf-85-ENSG00000168939

Genes (32): AKR1C1, AKR1C3, AOX1, ARL4D, ATOH8, BANK1, CD84, CREBRF, DCDC2, EVI2A, FAT2, FIGN, GPNMB, ITGB4, KLHL24, MAL2, MCTP1, NBEA, PLCG2, PPL, PTPRC, RAB27B, RASSF9, RBM43, RUNX2, SATB1, SEMA6D, SOX6, TCP11L2, TSPAN12, VEPH1, VWA5A
Column: mmc11.pdf-0-target_symbol; mmc11.pdf-0-target_ensembl

Genes (32): ACSS1, ADAMTS5, AHNAK2, AP1M2, CALCRL, CD14, CDKN1C, CHST9, CSRNP3, DEPTOR, EVI2A, FAXDC2, FIGN, GDF5, GRM1, ITGB4, KLHL24, MCTP1, NBEA, NCAM1, PIK3IP1, PLCG2, PPL, PRKG2, RAPGEF3, RP1, RUNX2, SCG2, TMEM8B, TSPAN12, TXNIP, VAV3
Column: mmc11.pdf-1-TTN; mmc11.pdf-1-ENSG00000155657

Genes (32): ANGPTL1, CNR1, CPEB1, CREBRF, FAM13C, FMO2, FSTL5, HLF, HRK, KBTBD3, KCNB1, KCNB2, LRRN2, MAPK10, MBP, MCF2, NMNAT3, PDE1A, PDE9A, PECAM1, SEMA6D, SLC38A11, SLC40A1, SLCO4C1, SOX6, SRGAP3, TCP11L2, THSD7A, TM4SF18, TMEM132B, TTN, WNT2B
Column: mmc11.pdf-2-XKR4; mmc11.pdf-2-ENSG00000206579

Genes (32): ABCA10, AP1M2, ATOH8, BMF, CD14, CDKN1C, CEMIP, DEPTOR, DIRAS2, EVI2A, GASK1B, GRM1, ITGA8, ITGB4, KCNH7, KSR2, LRATD2, MAPK10, MEGF10, MGARP, NCAM1, PAIP2B, PDE1A, PLCB4, PPL, SCG2, SEMA6D, SLC7A14, SLCO1A2, SYTL2, TXNIP, UNC80
Column: mmc11.pdf-3-DENND2A; mmc11.pdf-3-ENSG00000146966

Genes (32): AHNAK2, ARHGEF37, CALCRL, CDKL2, CGNL1, CHST9, CREBRF, CSRNP3, FAM13C, FAXDC2, FIGN, GPNMB, KBTBD3, KLHL24, MAL2, MCTP1, NBEA, NOS1, NPTXR, PDE1A, PDE9A, PPL, RAPGEF3, RP1, SATB1, SCG2, SLC2A12, TCP11L2, TMEM132B, TMEM8B, TSPAN12, XKR4
Column: mmc11.pdf-4-PLCG2; mmc11.pdf-4-ENSG00000197943

Genes (32): ADAMTS3, ALS2CL, ANGPT1, ARL4D, CNR1, CPEB1, DBP, DENND2A, DIRAS2, FMO2, FSTL5, HLF, HRK, KCNB1, KCNB2, LRRN2, MAPK10, MCF2, OLFML2B, PAIP2B, SEMA6D, SIM1, SLC38A11, SLC40A1, SLC7A14, SRGAP3, STON1, THSD7A, TLL2, TM4SF18, VWA5A, WNT2B
Column: mmc11.pdf-5-MBP; mmc11.pdf-5-ENSG00000197971

Genes (32): ABCA10, CNR1, COL21A1, CSRNP3, DEPTOR, FAM13C, FIGN, GASK1B, ITGA8, KBTBD3, KCNH7, KLHL24, KLHL6, KSR2, LRATD2, MEGF10, MGARP, MS4A7, OSTN, PLCB4, RASSF9, SATB1, SCG2, SELENOP, SEMA6D, SPX, STON1, SYTL2, TMEM86A, TXNIP, UNC80, VAV3
Column: mmc11.pdf-6-SLCO1A2; mmc11.pdf-6-ENSG00000084453

Genes (29): ADAMTS5, ADHFE1, ANGPTL1, BMF, CD14, CNR1, CREBRF, CSRNP3, EVI2A, GRM1, ITGB4, KBTBD3, KCNJ6, KLHL24, KSR2, MEGF10, NBEA, NCAM1, RUNX2, SATB1, SEMA6D, SIM1, SLCO1A2, SRGAP3, SYTL2, THSD7A, TLL2, TTN, UNC80
Column: mmc11.pdf-7-HLF; mmc11.pdf-7-ENSG00000108924

Genes (32): ABCA12, ADAMTS5, AHNAK2, ALDH3B1, BANK1, CGNL1, CPEB1, CREBRF, CSRNP3, EPS8L2, FAM13C, FAXDC2, FIGN, HKDC1, KBTBD3, KLHL24, MBP, MCTP1, NBEA, NOS1, NPTXR, PDE1A, RAB27B, SATB1, SLC2A12, SLC48A1, SRGAP3, TCP11L2, TMEM132B, TMEM8B, TNXB, XKR4
Column: mmc11.pdf-8-PRKG2; mmc11.pdf-8-ENSG00000138669

Genes (32): ANGPTL1, ARL4D, CNR1, DENND2A, DEPTOR, DIRAS2, FMO2, FMO4, FSTL5, GDPD5, HLF, HOGA1, KCNB1, LRRN2, MAPK10, MS4A7, MSR1, NIPAL3, OLFML2B, PAIP2B, PTPRC, SEMA6D, SLC40A1, SLCO1A2, STK32A, THSD7A, TLL2, TM4SF18, TTN, UNC80, VWA5A, WNT2B
Column: mmc11.pdf-9-MCF2; mmc11.pdf-9-ENSG00000101977

Genes (32): ABCA10, AHNAK2, ARHGEF37, CDKN1C, CEMIP, CNR1, CREBRF, CSRNP3, EPS8L2, FAM13C, FCGR3A, GASK1B, GRM1, HLF, ITGA8, ITGB4, KSR2, LRATD2, MCTP1, NBEA, NCAM1, NPTXR, NTNG1, PIK3IP1, PTPRC, SELENOP, SEMA6D, SRGAP3, SYTL2, THSD7A, TXNIP, VAV3
Column: mmc11.pdf-10-KCNH7; mmc11.pdf-10-ENSG00000184611

Genes (28): ADAMTS3, AOX1, AP1M2, CCN3, CDKN1C, CEMIP, CPEB1, CSRNP3, DENND2A, ESPN, FIGN, FSTL5, GRM1, ITGA8, MAL2, NBEA, NCAM1, NMNAT3, PECAM1, PLCB4, RUNX2, SLC48A1, SRGAP3, THSD7A, TTN, TXNIP, UNC80, VAV3
Column: mmc11.pdf-11-PAIP2B; mmc11.pdf-11-ENSG00000124374

Genes (20): ADAMTS5, ALDH3B1, ANGPT1, CALCRL, CDK15, CDKN1C, CEMIP, CSRNP3, FAM13C, FMO2, FPR3, GPNMB, HLF, ITGB4, KLHL24, NCAM1, NIPAL3, SLC7A14, TMEM8B, UNC80
Column: mmc11.pdf-12-PIK3IP1; mmc11.pdf-12-ENSG00000100100

Genes (27): A2M, ABCA12, AHNAK2, BMF, C1QB, C5AR1, CD14, CD36, CD84, EVI2A, FAT2, FAXDC2, GALNT6, GPNMB, GRM1, HKDC1, KCNJ6, LAPTM5, NCF2, PPL, PTPRC, SLC2A12, TCP11L2, TMEM132B, TTN, TXNIP, XKR4
Column: mmc11.pdf-13-target_symbol

Genes (30): A2M, ABCA12, AHNAK2, BMF, C1QB, C5AR1, CD14, CD36, CD84, EVI2A, FAT2, FAXDC2, GALNT6, GPNMB, GRM1, HKDC1, HLA-DMB, HLA-DPA1, HLA-DQA1, KCNJ6, LAPTM5, NCF2, PPL, PTPRC, SLC2A12, TCP11L2, TMEM132B, TTN, TXNIP, XKR4
Column: mmc11.pdf-13-target_ensembl

Genes (31): ANGPTL1, C1QC, CTSS, FAM13C, FMO2, FMO4, GALNT6, HOGA1, HS3ST2, IMPG2, ITGA8, KCNB1, KSR2, MBP, MS4A7, MSR1, NCKAP1L, NIPAL3, PDE1A, PIK3AP1, PTPRC, S100A4, SELENOP, SLAMF7, SLCO2B1, SYTL5, TTN, TYROBP, UNC80, UTY, WNT2B
Column: mmc11.pdf-14-CD53

Genes (32): ANGPTL1, C1QC, CTSS, FAM13C, FMO2, FMO4, GALNT6, HLA-DPA1, HOGA1, HS3ST2, IMPG2, ITGA8, KCNB1, KSR2, MBP, MS4A7, MSR1, NCKAP1L, NIPAL3, PDE1A, PIK3AP1, PTPRC, S100A4, SELENOP, SLAMF7, SLCO2B1, SYTL5, TTN, TYROBP, UNC80, UTY, WNT2B
Column: mmc11.pdf-14-ENSG00000143119

Genes (17): ACAN, AHNAK2, C5AR1, ESPN, FAM13C, FCGR3A, FMO2, GRM1, LAPTM5, NCF2, NIPAL3, PLPPR4, PTPRC, TREM2, TXNIP, TYROBP, UNC80
Column: mmc11.pdf-15-PLPPR4

Genes (18): ACAN, AHNAK2, C5AR1, ESPN, FAM13C, FCGR3A, FMO2, GRM1, HLA-DPA1, LAPTM5, NCF2, NIPAL3, PLPPR4, PTPRC, TREM2, TXNIP, TYROBP, UNC80
Column: mmc11.pdf-15-ENSG00000117600

Paper: PMC12902236 (part 2 of 2)
